Source: Rummagene, which extracts columns of genes from supplementary tables. Genes are given as human symbols even where the study used another organism, and not in the table's order.

Genes (16): ACTC1 ACTN4 PKM TUBB POSTN S100A6 H1-2 CFL1 KRT7 H2AC16 H3C15 TAGLN2 H2BC11 GSTP1 DPYSL3 SERPINA1
Column: pone.0079654.nxml--Unnamed_1
Caption: Accordingly, we found 19 up-regulated proteins that were selected in at least 2 specimens (**Table 1**)  Result from protein expression profiling of patients with pancreatic cancer in the discovery cohortDPYSL3HIST1H2BJGSTP1CFL1HIST1H2AL14-3-3 protein thetaACTC114-3-3 protein zeta/deltaTAGLN2HIST1H1CTUBBRPSAP15SERPINA1PKM2S100A6HIST2H3APOSTNKRT7ACTN4

Paper: PMC3855176
